Gene lists read by software from the paper's tables and supplementary files (Rummagene). Names were converted to human gene symbols, whatever the organism studied; row order is not kept.

Genes (6): C5 C2 C6 C3 C4A C7
Column: SC-012-D1SC03033G.nxml--Unnamed_0
Caption: and the corresponding conjugates have been characterized by AF4-D4, the results are summarized in **Table 1**  AF4-D4 results of avidin–polymer conjugatesZwitterionic polymersC1C2C3C4Neutral polymersC5C6C7C8

Paper: PMC8549772
